Paper: PMC5668002
Gene lists read by software from the paper's tables and supplementary files (Rummagene). Names were converted to human gene symbols, whatever the organism studied; row order is not kept.

Column: oncotarget-08-78838-s003.docx-0-Gene_symbol
Caption: highly consistent trend of mRNA expression in top ranked genes (Figure 1). We selected **2**
Genes (197): ABHD5 ABLIM1 ABLIM3 ABR ACAA1 ACADVL ACOX1 ACOX3 ACP3 ADH1B AGFG2 AHNAK ALDH9A1 ALS2CL ANO10 ANXA11 ARHGAP10 ARHGEF10L ARK2N ASAP3 BBOX1 BLNK BLOC1S1 C1orf116 CAB39L CAPN5 CAST CCDC6 CCNG2 CD24 CDKN2AIP CEACAM1 CES2 CHMP2B CITED2 CLCA4 CLIC3 CNPPD1 COBL CPEB3 CPPED1 CRCT1 CRISP3 CRNN CRYL1 CWH43 CXCR2 CYP2C18 CYP2J2 CYP4B1 DHRS1 DHRS12 DLG2 DOK4 DOP1B DUSP5 ECM1 EHD3 ELMO2 EMC3 EMP1 ENDOU EPB41L3 EPB41L4A EPS8L1 EPS8L2 ETFDH EVPL EXPH5 FLG FLG2 FMO2 FNDC4 FUT3 FUT6 GAB1 GAB2 GALNT12 GAS7 GDPD3 GMDS GPD1L GPX3 GYS2 HEBP2 HIGD1A HOPX HPGD ID4 IL17RC IL1RN IL36A ITPR2 KANK1 KAT2B KAZN KCNAB1 KIAA0232 KLF4 KLF8 KLK13 LMBRD1 LPIN1 LRP10 LRRFIP2 MAB21L4 MAL MAPK3 MAPKAPK3 MAPT MGLL MINDY1 MPC1 MSRA MTERF4 MXD1 MYO6 NAGK NAPA NCOA1 NDRG2 NLRX1 NPEPPS NUCB2 PADI1 PDCD4 PDLIM2 PDLIM5 PHACTR2 PHACTR4 PINK1 PLEKHG6 PLEKHM1 PMM1 PPP1R3C PRSS2 PRSS3 RAB11A RAB5B RANBP9 RARG RASAL1 RMND5B RNF10 RNF141 ROR1 RORA SASH1 SCAMP2 SCEL SCNN1B SECISBP2L SERPINB13 SH3GL1 SH3GLB2 SIM2 SLC13A4 SLC16A6 SLC16A7 SLC24A3 SLC25A23 SLC35C1 SLC37A1 SLK SLURP1 SNX24 SORBS2 SORT1 SPINK5 STK39 STN1 SULT2B1 SYNGR1 TAX1BP1 TFAP2B TGM3 TJP1 TMOD3 TMPRSS2 TOLLIP TP53I3 TPCN1 TRIM13 TRIOBP TRIP10 TTC39A TTC9 UBL3 UNC13B UPK1A VAT1 VPS13D WDR26 WNK1 WWC1 ZNF365 ZNF426

Column: oncotarget-08-78838-s002.docx-0-Gene_symbol
Caption: smallest P-values from the in over/under expression patterns (p<7.23E-07 and p<8.04E-12, fold change>2, respectively) (**Supplementary Tables 1**)
Genes (199): ACLY ACTL6A ADAR ADCY3 AGRN ANP32E ARL6IP1 ATAD2 ATP1B3 ATP2C1 ATP6V1C1 ATR AURKA AURKB BID BIRC5 BUB1 BUB1B CBX3 CCNB1 CCNB2 CCT5 CDC20 CDC25B CDC45 CDH11 CDK1 CDK2 CDKN3 CENPA CENPM CEP55 CEP85 CKS2 COL11A1 COL1A1 COL7A1 CPSF6 CSE1L DCTPP1 DDX11 DDX39A DESI2 DHX9 DLGAP5 DNAJC2 DNMT1 DPY19L4 DTL DUSP12 ECT2 ENAH ENY2 EPCAM ERH FANCI FEN1 FNDC3B FOXM1 FSCN1 FUS FZD6 GINS1 GINS2 GMNN GMPS GTF2E1 GTSE1 H2AZ1 H2AZ2 HEATR1 HJURP HLTF HMGB3 HNRNPA2B1 HNRNPU HOMER3 HOXB7 HSP90AA1 HSP90B1 HSPBAP1 HSPD1 IGF2BP2 ILF3 ITGA6 ITPR3 KIF14 KIF18B KIF20A KIF2C KIF4A KPNA2 LAMB3 LAPTM4B LPCAT1 LRRC8D MAD2L1 MARCKSL1 MBD4 MCM2 MCM4 MCM5 MCM6 MCM7 MEST MET MFAP2 MINPP1 MMP1 MMP11 MMP12 MORC2 MRM2 MRPL3 MSH6 MTERF3 MTHFD2 MYBL2 MYO10 NASP NCAPG NCAPG2 NEK2 NEMP1 NETO2 NUP107 NUP155 NUSAP1 ORC6 P3H1 PARL PARP1 PBK PCNA PDIA4 PDIA5 PFDN2 PLAU PLXNA1 POLR2H POLR2K POSTN PRC1 PRKDC PSMB4 PSME4 PTDSS1 PTK2 RACGAP1 RAD51 RAI14 RFC4 RNPS1 RPN1 RPN2 RUVBL1 SLC16A1 SLC20A1 SLC25A32 SLC33A1 SLC38A6 SLC39A14 SLC39A6 SNAI2 SNRPG SNX10 SOX4 SPARC SPP1 SSRP1 STIL STK3 STMN1 SULF1 SUPT16H TCF3 TFRC TGS1 THY1 TIMELESS TMEM184B TOP2A TOPBP1 TPX2 TRAM2 TRIP13 TROAP TTI1 TTK U2SURP UBE2C UMPS UTP25 VCAN VOPP1 VRK1 WDHD1 YEATS2 ZNF281

Column: oncotarget-08-78838.nxml--Gene
Caption: with survival. Among them, we observed that up regulated of six genes (ECT2, TFRC, TOPBP**1**)  Fold changes and correlations between ESCC and nine candidate genesECT2TFRCTOPBP1NETO2PTDSS1ITGA6MGLLTP53I3TRIP10
Genes (9): ECT2 ITGA6 MGLL NETO2 PTDSS1 TFRC TOPBP1 TP53I3 TRIP10

Column: oncotarget-08-78838-s004.docx-0-Gene_1
Caption: key functional molecules. The network indicated potential mechanisms of ESCC (Supplementary Figure 1 & **Supplementary Table 3**)
Genes (24): ABHD14A AEN CENPF DAGLB DBF4 ITGA6 LGALS1 MCPH1 MPHOSPH6 NAALADL1 PAXIP1 PES1 PTDSS1 PTDSS2 RRM2 S100A10 SMC4 STIL TAX1BP3 TFR2 TFRC TOPBP1 TPM4 UBE2E3

Column: oncotarget-08-78838-s004.docx-0-Gene_2
Caption: key functional molecules. The network indicated potential mechanisms of ESCC (Supplementary Figure 1 & **Supplementary Table 3**)
Genes (19): ABHD14A AEN DBF4 ITGA6 MCPH1 PAXIP1 PES1 PTDSS1 RRM2 S100A10 SMC4 STIL TAX1BP3 TFR2 TFRC TOPBP1 TP53I3 TPM4 TRIP10
